Paper: PMC9935838
Source: Rummagene, which extracts columns of genes from supplementary tables. Genes are given as human symbols even where the study used another organism, and not in the table's order.

Column: Table_11.XLSX-Table_S11-Table_S11_PPI_network_analysis_of_shared_genes; Table_11.XLSX-Table_S11-Unnamed_1
Caption: In total, we found 849 pairs of interaction in the PPI network (**Supplementary Table S11**)  Click here for additional data file
Genes (194): MIER3, AIF1, H3C11, OR2B2, VPS33B, H2BC15, BTN2A1, LY6G6F, SAPCD1, ZSCAN16, NCAN, APOM, MICA, CLPTM1L, H1-5, EGR2, SURF4, ZSCAN26, C4B, RUSC1, THBS3, H2AC16, C2, YJEFN3, LY6G5B, ARL17B, FDPS, UNC45A, ATAD5, H4C12, WHR1, LST1, CRHR1, PGBD1, CDSN, TNXB, SCAMP3, LSM2, CDKN2B, KANSL1, H2AC11, SMC2, ABHD16A, H4C13, ZSCAN31, CSNK2B, MSH5, TLR10, BABAM1, HMGN4, BTN3A2, GATAD2A, CHEK2, ZKSCAN3, ZBTB12, ADAM29, HLA-C, NFKBIL1, H2AC13, NELFE, TRAK2, ADAMTS13, CYP21A2, DXO, H2BC12, H2AC17, STKLD1, FGFR2, H2BC14, POU5F1, LY6G6D, XBP1, HNF4G, USHBP1, MSTO1, PRSS16, NDUFA13, H2AC15, ANKLE1, MPIG6B, HSPA1L, H2BC11, ABT1, TEFM, FLACC1, MAPT, HSPA1B, TRIM46, MED22, ATP6V1G2, BTN3A3, H3C10, CFB, C4A, WNT3, MAU2, GBA1, NRIP1, PSORS1C2, HSCB, RCCD1, PRC1, GPANK1, MAP3K1, BTN3A1, HAPLN4, CASP8, ZNF184, H2BC17, ZKSCAN4, ENTREP3, OR2B6, SPPL2C, SUGP1, C6orf47, LY6G5C, SURF1, BAG6, ARL17A, H2BC13, CLIC1, ZSCAN9, SURF6, ESR1, ZKSCAN8, RPL7A, POU5F1B, MICB, HSPA1A, TM6SF2, REXO4, LTA, CILP2, HLA-B, LRRC37A, HSPA4, ADO, RANBP9, DAP3, PKLR, ABHD8, H4C11, SKIDA1, CDKN2A, LY6G6C, NCR3, H2AC12, H4C9, CCHCR1, COX11, CTCFL, PIK3R3, SURF2, ZSCAN12, DDX39B, MLLT10, YY1AP1, ZNF165, FOXP1, ZNF322, MUC1, SKIC2, SLC44A4, DNAJC1, STXBP4, LTB, H3C12, PLEKHM1, PSORS1C1, TCF19, ASH1L, MCCD1, VWA7, FAM114A1, STH, DDAH2, TTC28, LRRC37A2, VARS1, SETD9, EHMT2, TSSK6, TOM1L1, PRRC2A, HCN3, NKAPL, H2AC14, BTN2A2, NSF, TLR1, TNF, TLR6, MTX1, TERT

Column: Table_7.XLSX-Table_S7-Unnamed_2
Caption: the clumping region of rs4277389 on chromosome 17, such as CRHR1, LRRC37A, and MAPT (**Supplementary Table S7**)  Click here for additional data file
Genes (23): MLLT10, LRRC37A2, ARHGAP27, ANKLE1, LRRC37A, CRHR1, KANSL1, MAPT, GBA1, CFB, NSF, FLOT1, ASH1L, WNT3, PLEKHM1, SMC2, ABHD8, CCHCR1, RCCD1, ENTREP3, MUC1, PLVAP, THBS3

Column: Table_5.XLSX-Table_S5-Unnamed_1
Caption: gene–tissue pairs with prostate cancer (Supplementary Table S4), 155 gene–tissue pairs with lung cancer (**Supplementary Table S5**)  Click here for additional data file
Genes (40): FLOT1, DNAJA4, PSMA4, C4A, ENTREP3, DCAF4, CTSH, CCHCR1, DDX39B, GPANK1, NOTCH4, RNF5, HYKK, ZFYVE1, ASH1L, CLPTM1L, INCENP, MUC1, AGPAT1, THBS3, CFB, RAD52, APOM, LY6G5C, TAP2, GBA1, RPS17, HLA-B, CLIC1, WHR1, CYP21A2, CHRNA5, ADAMTS7, C4B, SKIC2, PPP1R18, FADS1, MICA, HLA-C, MORF4L1

Column: Table_4.XLSX-Table_S4-Unnamed_1
Caption: gene–tissue pairs with ovarian cancer (Supplementary Table S3), 1,116 gene–tissue pairs with prostate cancer (**Supplementary Table S4**)  Click here for additional data file
Genes (244): UBE2R2, RTEL1, DHX36, TECPR1, LDAH, TTLL12, FAAH, TSEN15, C5orf34, NSUN4, WDPCP, ARL3, LAMB2, TOR1B, MMP24OS, LTAP1, AMT, TAPBP, UGP2, QSER1, NUCKS1, VAMP8, COX16, OXER1, PRR12, RNF5, COL23A1, LMTK2, DIS3L, VARS2, RIF1, ARFGAP3, TLCD3A, ATF6B, SPICE1, ABHD12, MPHOSPH6, RUVBL1, IKZF2, SYNRG, TCF19, NEU1, TMEM150A, RAB13, RAB7A, STRADB, FLOT1, TMEM17, TGOLN2, IDI1, L3MBTL3, ANP32E, DDAH2, RPN1, POLR1H, USP39, SNRPC, ZNF571, CHRNB1, SEMA6C, PRKAR1B, NCKIPSD, TMEM102, SKA2, PRKCI, CFAP44, MRM3, MBNL1, PBXIP1, CCHCR1, SFXN2, WTAP, TCTA, MRPL45, PPP1R18, NCOA4, SUPT4H1, SYNJ2BP-COX16, ZNF793, EIF3K, LAMC1, ANXA9, WBP1L, HIBADH, ACAT2, RGS17, TNNT3, PSMD8, NKX3-1, GGCX, DCST2, YIF1B, GSTP1, MRPL18, HSD17B8, SACK1H, KCTD10, GBA1, LOXL2, POLI, SUFU, DAXX, BRI3, SEC61A2, RNF123, R3HCC1, UBA7, METAP1D, DAG1, LARP4B, FBRSL1, DENND4B, TUBA1B, PPM1L, SEC61A1, SPINT2, GNLY, GPX1, PIBF1, PASK, ACTR1A, USP20, RAD51C, HAUS6, HLA-DMA, WASHC3, BAIAP2L1, FOXP4, CRTC2, MLPH, NEK6, CASP8, ZBTB38, CFB, EHBP1, NOL10, PPP1R14A, PDLIM5, DNAAF5, LY6G5C, RMDN3, VPS53, KCNN3, INTS12, SIPA1L3, SLC68A1, MST1R, COMMD7, PEX14, FLACC1, PROSER3, HLA-DOA, ZNF236, MICB, UQCC1, MICA, PLVAP, MAT2A, ETV2, HDLBP, CLIC1, TSPO, GPR160, PPA2, C4A, GNS, BLTP3A, SLC45A3, EEFSEC, PDK1, NUDT8, PRRG2, POU5F1, PFKM, IL6R, HAX1, MDH1, CNNM2, TAP2, MDM4, HLA-B, RFLNB, STMN3, CTSK, C9orf78, CASP10, TRIM8, ADAM15, ZUP1, NT5C2, CREB3L4, SLC2A4RG, CTSS, U2AF1L4, TIMM22, CHMP2B, GMEB2, RAD9A, DMAC2, SKAP2, WHR1, FGFR1, AGAP4, NOTCH4, RPS3A, TAX1BP1, VAMP5, ATP13A1, C1QTNF4, EEF1AKMT2, GEMIN4, MADD, SMC4, PIK3C2B, HAAO, SIDT1, TOR1A, TUBA1C, TPCN2, HLA-DOB, SLC39A1, MRPL10, NICN1, FCGRT, C4B, ZFP30, SREBF1, AUTS2, KDSR, RAB29, SLC41A1, TOM1L2, DNMT3B, PSMB7, LMBR1L, PPP2R1B, CYP21A2, SLC22A3, MOB2, ARNT, JADE2, GRHL1, BAG6, ELMOD3

Column: Table_3.XLSX-Table_S3-Unnamed_1
Caption: Benjamini–Hochberg correction (Supplementary Table S2), in addition to 418 gene–tissue pairs with ovarian cancer (**Supplementary Table S3**)  Click here for additional data file
Genes (35): ABHD8, WNT3, MRPL10, PRMT7, DUS2, LRRC37A, RPL23A, CHMP4C, OCEL1, SNX11, ARHGAP27, SMC2, PDK1, KANSL1, ANKLE1, DNALI1, LRRC37A2, ARL17B, CRHR1, PLEKHM1, CLIC6, RCCD1, HOXB3, PLVAP, MLLT10, MAPT, MVB12A, NSF, RAB34, COX19, HOXB2, SNX16, TEFM, PNPO, FAM114A1

Column: Table_2.XLSX-Table_S2-Unnamed_1
Caption: total of 1,669 gene–tissue pairs are significantly associated with breast cancer after Benjamini–Hochberg correction (**Supplementary Table S2**)  Click here for additional data file
Genes (287): ERMP1, SSBP4, HCN3, TACC2, THOC7, KCNN4, CRLF1, FAM227B, HSCB, NAGLU, PRDX1, LAYN, RIN3, PEX11B, A4GALT, NSUN4, LDB1, RPRD2, MAST2, L3MBTL3, THBS3, CCDC88C, CDKN2B, COX11, PPP2R1B, EFEMP2, AKT1, ZC3H11A, SEMA4A, MEPCE, PCM1, TOM1L1, BECN1, NSMCE4A, YY1AP1, MMACHC, ELP5, MSTO1, PIAS3, TRIM4, CRHR1, DPP3, CRACR2B, RAD54L, GATAD2A, KLHL26, SMC2, FAAH, DNPH1, LPAR2, KIF1B, HSD17B1, CMSS1, NRBF2, CDC7, ZCWPW1, SLC22A5, WDR45B, CRISPLD1, YBEY, NYAP1, FIBP, ATE1, ANKRD34A, RUSC1, USP3, RPS23, LRRC37A2, HRAS, KANSL1, ARL17B, CPEB4, SMG9, P4HA2, ADSS1, LIX1L, AKAP9, CYP51A1, CD151, OGFOD1, PEX1, RPLP2, PLA2G6, KRIT1, SCAMP2, POLR2L, ATG10, WNT3, STRADB, PIK3R3, GRHL1, RCCD1, B4GALNT4, CCT3, LRRC37A, CFL1, SPTBN2, ARHGEF5, CYBRD1, RBBP8, ZSWIM5, AP5B1, NSF, FES, ZNF276, NIT2, TNNT3, ASH1L, FLACC1, CCHCR1, HLA-DOB, SYT11, PRICKLE2, EFNA1, IER2, NUDT17, DFFA, RNASEH2C, CPNE1, SUGP1, EXOC3, MOCOS, KLC2, ANKRD35, SRGAP2C, SGCE, AMFR, FAM185A, ZNF37A, SIPA1, PARP8, LSP1, SIVA1, SNUPN, NUBPL, TSC22D4, RALB, CHEK2, MAU2, INTS10, SIRT5, TBC1D23, EIF1AD, MAN2C1, GSTM4, SCAMP3, PILRB, PEX14, RHBDD3, DNAJC27, ANKLE1, PIDD1, AKTIP, CHID1, GCDH, GDI2, ZDHHC11, PNPLA2, PACS1, SLC2A8, RETREG3, CBX8, ARHGAP27, DCLRE1B, TUBG2, MAPT, BAIAP2L2, SLC25A44, GSTM1, DAPK2, FILIP1L, RIT1, ABHD8, RANBP9, STXBP4, TMEM161A, NEIL1, ZBTB35, ATP13A1, SEH1L, CASP8, ARHGEF2, MPC2, TOM1L2, FAM114A1, CADM4, KIF9, LRRC25, TNRC6B, FARSA, PLEKHM1, POLR2J, ENTREP3, DMC1, IMP3, PDLIM4, RASA4, FRYL, TCF7L2, DCAF6, DRD4, SETD9, GPBP1L1, TLN2, TMEM184B, KCTD1, GSTM2, SHC1, CEP170B, ADCY3, GDAP2, PHLPP2, CFAP68, MLLT10, DAP3, PHTF1, MAFF, TLR1, CTSF, BAIAP2L1, MRI1, ADAM15, ATXN7, AKR1A1, ZNF155, MAP2K4, CCDC127, GCAT, GON4L, GATD1, CTSW, RNF115, RGS19, BANF1, ELL, ZBTB42, ZNF404, PRSS50, PPP2R3C, HSPA4, APEH, HSF2, SLC50A1, UBE4B, SUGP2, HELQ, ARID3B, BBS2, SLC4A7, MRPL23, UQCRQ, SLC25A17, SDHA, HLF, NNT, VPS33B, KLHL27, RNH1, SIDT2, MUC1, EMB, MRTFA, H2AC18, GBA1, SLC22A4, PINLYP, ZNF283, C22orf23, FLOT1, SLC71A1, MPI, RNF19A, PLVAP, ZBTB38, LRWD1, FDPS, MRPS18C, NUDT14, UBL7, SIN3A, DDX49, NBPF10, HDDC3, CCDC17, TLR6, PILRA, ULK3

Column: Table_6.XLSX-Table_S6-Unnamed_1
Caption: gene–tissue pairs with lung cancer (Supplementary Table S5), and 15 gene–tissue pairs with head/neck (**Supplementary Table S6**)  Click here for additional data file
Genes (7): CFB, MICB, KIFC2, HLA-DQB1, IGFBP3, ZFP90, WRAP73
